Gene lists read by software from the paper's tables and supplementary files (Rummagene). Names were converted to human gene symbols, whatever the organism studied; row order is not kept.

Genes (14): ADORA3, ADRA2B, ADRB2, APP, ATP7A, BDNF, BRCA1, CREM, PLCB4, PNOC, RAG1, RAG2, TTN, TYR
Column: dsaf021_suppl_supplementary_tables_s3.xlsx-Sheet1-Unnamed_1

Genes (15): ADORA3, ADRA2B, ADRB2, APP, ATP7A, BDNF, BMI1, BRCA1, CREM, PLCB4, PNOC, RAG1, RAG2, TTN, TYR
Column: dsaf021_suppl_supplementary_tables_s4.xlsx-Sheet1-Supplementary_Table_S4_The_most_appropriate_substitution_model_of_nuclear_genes

Paper: PMC12402889
